Source: Rummagene, which extracts columns of genes from supplementary tables. Genes are given as human symbols even where the study used another organism, and not in the table's order.

Genes (20): NAMPT, PGK1, PC, CPS1, HADHB, GOT1, GAPDH, AKR1B10, ADH5, IMMT, ADH1C, PRDX6, GATD3, ALDH6A1, PGAM1, BHMT, AKR1A1, DAZAP1, VAPA, WDR1
Column: wjg-32-3-113935.nxml-Table_1-Precurso_protein

Paper: PMC12865378
